Paper: PMC11077291
Gene lists read by software from the paper's tables and supplementary files (Rummagene). Names were converted to human gene symbols, whatever the organism studied; row order is not kept.

Column: MCO2-5-e559.nxml-TABLE_1-RNA_modified_regulators
Genes (17): ALKBH5, ALKBH7, ALYREF, FTO, IGF2BP1, IGF2BP2, IGF2BP3, METTL14, METTL3, NSUN2, VIRMA, WTAP, YTHDC1, YTHDF1, YTHDF2, YTHDF3, ZC3H13

Column: MCO2-5-e559.nxml-TABLE_1-RNA_modified_targets
Genes (37): ACLY, AK4, ALKBH5, APC, APOE, ATF4, ATP5F1D, BPTF, COXFA4, DEGS2, ENO1, FABP5, FASN, GLS, HDGF, HK2, HSD17B11, JAK1, LATS1, LDHA, LHPP, MYC, NT5DC3, PDK1, PDK4, PFKL, PKM, PRKAA1, PRMT6, RALY, SLC1A5, SLC2A1, SLC2A4, SYTL2, UBR7, USP48, WWP2

Column: MCO2-5-e559.nxml-TABLE_2-RNA_modified_regulators
Genes (10): ALKBH5, ALYREF, FTO, IGF2BP2, IGF2BP3, METTL14, METTL3, NSUN2, WTAP, YTHDF2
